Paper: PMC12770459
Source: Rummagene, which extracts columns of genes from supplementary tables. Genes are given as human symbols even where the study used another organism, and not in the table's order.

Column: 41598_2025_Article_29800.nxml-Table_5-Function
Genes (5): F10, F2, F3, F7, F9
